Paper: PMC11909011 (part 1 of 3)
Gene lists read by software from the paper's tables and supplementary files (Rummagene). Names were converted to human gene symbols, whatever the organism studied; row order is not kept.

Column: CAM4-14-e70765-s001.pdf-0-Unnamed_1
Genes (10): AHCTF1, ANAPC1, ANAPC10, ANAPC4, AREL1, ARIH1, ASB6, BIRC6, BMI1, BOP1

Column: CAM4-14-e70765-s001.pdf-0-BRAP
Genes (19): BAZ1B, BPTF, BRCA1, CBL, CBX4, CDC16, CDC20, CDC23, CDC26, CDC34, CDH1, CHAF1B, CHD3, CHD5, CNOT4, COPB2, COPS5, COPS6, CUL9

Column: CAM4-14-e70765-s001.pdf-0-CORO1C
Genes (23): CORO2B, CUL3, CUL4A, CUL4B, DCAF5, DCAF8, DDB2, DIDO1, DLG4, DMWD, DMXL1, DMXL2, DPF2, DTL, DYNC1I2, EED, EIF3F, EIF3I, EML4, ENC1, FZR1, GEMIN5, GTF3C1

Column: CAM4-14-e70765-s001.pdf-0-FBXL6
Genes (24): FBXO3, FBXO4, FBXO42, FBXO7, FBXW5, FUS, GNB1, GRWD1, GTF3C2, HECTD4, HERC1, HERC2, HLTF, HUWE1, IFT122, ING3, INTS12, IRF2BP1, IRF2BPL, KATNB1, KCTD3, KLHL14, KMT2B, KMT2D

Column: CAM4-14-e70765-s001.pdf-0-LTN1
Genes (24): LRWD1, LYST, MAP3K1, MED16, MGRN1, MIOS, MNAT1, MYCBP2, MYSM1, NACC1, NEDD4, NEDD4L, NFX1, OSTM1, OTUB1, OTUD4, OTUD7B, PAAF1, PAF1, PAN2, PDLIM2, PHF10, PHF14, PHRF1

Column: CAM4-14-e70765-s001.pdf-0-PHF2
Genes (22): PHF8, PHIP, PJA1, PPIL2, PPP2R2A, PPWD1, PREB, RABGEF1, RAE1, RBBP5, RBBP6, RBX1, RICTOR, RING1, RNF181, RNF185, RNF2, RNF20, RNF213, RNF216, RNF4, RPTOR

Column: CAM4-14-e70765-s001.pdf-0-RSPRY1
Genes (24): PEDS1, SCAF11, SEC31A, SHPRH, SKP2, SMU1, STAMBP, STRAP, STRN, STRN3, STUB1, STXBP5, TAF3, TBL2, THOC3, THOC6, TLE1, TLE4, TMF1, TOPORS, TRAF2, TRIM2, TRIM21, TRIP12

Column: CAM4-14-e70765-s001.pdf-0-TRIM24
Genes (20): TRIM25, TRIM26, TRIM27, TRIM28, TRIM3, TRIM32, TRIM33, TRIM36, TRIM47, TRIM56, TRIM65, UBA6, UBE2O, UBE3A, UBR5, USP15, USP24, USP36, USP8, USP9X

Column: CAM4-14-e70765-s001.pdf-0-Unnamed_2
Genes (16): KDM2A, KMT2A, NBEAL1, NUP62, WDR77, WDR82, WDR89, WDTC1, WWP2, XIAP, ZBTB1, ZBTB10, ZBTB21, ZBTB33, ZBTB7A, ZNRF2

Column: CAM4-14-e70765-s001.pdf-0-Unnamed_4
Genes (9): TLE3, TRIM16, WDFY3, WDR13, WDR44, ZC3HC1, ZFP91, ZMIZ1, ZNF106

Column: CAM4-14-e70765-s001.pdf-0-Unnamed_5
Genes (7): DCAF12, DCAF6, FBXW9, KDM2B, KIF21A, PAK1IP1, PJA2

Column: CAM4-14-e70765-s002.xlsx-Table_S1-Unnamed_1; CAM4-14-e70765-s002.xlsx-Table_S5-Table_S5_Ordered_list_of_proteins_top_to_bottom_corresponding_to_the_y-axis_of_the_heatmap_shown_in_Figure_1A
Genes (170): ABAT, ABHD11, ADAMTS1, AGR2, AHNAK, AHR, AK5, ALCAM, ALDH3A1, ALDH5A1, ANGPTL4, ANXA3, APLP2, ARHGAP18, ARHGAP27, ARHGDIB, ARHGEF16, ASS1, AXL, BCAM, BID, BLVRA, BTD, CA2, CAMK2D, CAPN2, CAPS, CD44, CDK6, CKMT1A, CLN5, COTL1, COX17, COXFA4, CPE, CRMP1, CRYM, CSF1, CYGB, CYP51A1, DCBLD2, DNASE2, DNMBP, DOCK4, DPYSL3, DST, EBF3, EEF1A2, ELAVL2, ELAVL4, ERRFI1, EXOG, FAM107B, FGF2, FN3K, FNBP1, FSCN1, FSTL1, FTL, G6PD, GAL3ST1, GLB1, GNG10, GNG5, HAPLN3, HEXB, HNMT, HOXB6, HSPB8, IFI30, IL18, ITGB3, ITGB4, KHDRBS3, L1CAM, L3HYPDH, LGALS1, LGALS3, LGALS3BP, LIMD2, LIN28A, LNPEP, LOXL2, MAP1B, MAP1LC3B, MCAM, MECOM, MLKL, MMAB, MT2A, MTCL1, MTCL3, MTSS2, MYH14, MYO1B, NDRG1, NNMT, NR3C1, NT5C, OCLN, OGDHL, OSBPL10, OTUB2, PADI2, PAPSS2, PARP14, PCCB, PCDH1, PGM2L1, PHGDH, PHLDA1, PLCG2, PLCXD3, PLEK2, PLXND1, PODXL, PPL, PROSER2, PRPH, PTER, PTPRN, RAB3C, RAPH1, RASA3, RGS20, RPL22L1, RPS6KA5, RTN4, SCEL, SCG2, SCG3, SCIN, SDC1, SDC2, SEPTIN5, SETD7, SGTB, SHMT2, SLC2A1, SLC2A14, SLC34A2, SLC39A8, SLPI, SMPDL3B, SORT1, SPATS2L, SPTBN2, STAMBPL1, STAT5A, SYN2, SYNE1, SYT1, TACSTD2, TBC1D2, TESC, THEMIS2, TMOD1, TMT1B, TNC, TPPP3, TRIM16, TTC39B, TWSG1, UBASH3B, UCP1, UGDH, UGT1A6, VAT1L, VGF, ZNF185

Column: CAM4-14-e70765-s002.xlsx-Table_S1-Unnamed_2
Genes (159): ABAT, ABHD11, ADAMTS1, AGR2, AHNAK, AHR, AK5, ALCAM, ALDH3A1, ALDH5A1, ANGPTL4, ANXA3, APLP2, ARHGAP18, ARHGAP27, ARHGEF16, ASS1, AXL, BID, BLVRA, BTD, CA2, CAMK2D, CAPN2, CAPS, CD44, CDK6, CKMT1A, CLN5, COTL1, COX17, COXFA4, CPE, CRMP1, CRYM, CYGB, CYP51A1, DCBLD2, DNASE2, DNMBP, DOCK4, DST, EBF3, EEF1A2, ELAVL2, ELAVL4, ERRFI1, EXOG, FAM107B, FGF2, FN3K, FNBP1, FSCN1, FSTL1, FTL, G6PD, GAL3ST1, GLB1, HAPLN3, HEXB, HNMT, HOXB6, HSPB8, IFI30, IL18, ITGB3, ITGB4, KHDRBS3, L1CAM, L3HYPDH, LGALS1, LGALS3, LGALS3BP, LIMD2, LIN28A, LOXL2, MAP1B, MAP1LC3B, MCAM, MECOM, MLKL, MMAB, MT2A, MTCL1, MTCL3, MTSS2, MYH14, MYO1B, NDRG1, NNMT, NT5C, OGDHL, OSBPL10, OTUB2, PADI2, PAPSS2, PARP14, PCCB, PCDH1, PGM2L1, PHGDH, PHLDA1, PLCG2, PLCXD3, PLEK2, PLXND1, PODXL, PPL, PROSER2, PRPH, PTER, PTPRN, RAB3C, RAPH1, RASA3, RGS20, RPL22L1, RPS6KA5, SCEL, SCG2, SCG3, SCIN, SDC1, SDC2, SEPTIN5, SETD7, SGTB, SHMT2, SLC2A1, SLC2A14, SLC34A2, SLC39A8, SLPI, SMPDL3B, SORT1, SPATS2L, SPTBN2, STAMBPL1, STAT5A, SYN2, SYNE1, SYT1, TACSTD2, TBC1D2, TESC, THEMIS2, TMOD1, TMT1B, TNC, TPPP3, TRIM16, TTC39B, TWSG1, UBASH3B, UCP1, UGDH, VAT1L, VGF, ZNF185

Column: CAM4-14-e70765-s002.xlsx-Table_S3-Unnamed_1; CAM4-14-e70765-s002.xlsx-Table_S7-Table_S7_Ordered_list_of_proteins_top_to_bottom_corresponding_to_the_y-axis_of_the_heatmap_shown_in_Figure_1C
Genes (2177): AAGAB, AARS1, AARS2, AASDHPPT, ABAT, ABCB8, ABCE1, ABCF2, ABHD10, ABHD11, ABHD14B, ABHD6, ACAA1, ACAD8, ACAD9, ACADL, ACADM, ACADS, ACADSB, ACADVL, ACAT1, ACO2, ACOT13, ACOT7, ACOT9, ACOX1, ACP2, ACSL4, ACTL6A, ACTR6, ACY1, ADA, ADAM10, ADAM9, ADAR, ADGRL2, ADH5, ADI1, ADISSP, AFAP1L2, AFDN, AFG2B, AGAP3, AGFG1, AGL, AGO2, AGR2, AHCTF1, AHNAK, AHNAK2, AHR, AIF1L, AIFM1, AIP, AK1, AK4, AK5, AKAP10, AKAP12, AKAP13, AKAP9, AKR1B1, AKT3, ALAD, ALDH16A1, ALDH1A3, ALDH1L2, ALDH2, ALDH3A2, ALDH4A1, ALDH5A1, ALDH6A1, ALDH7A1, ALG1, ALG11, ALG2, ALKBH4, ALKBH5, ALKBH6, ALYREF, AMD1, AMIGO2, AMMECR1L, AMPD2, ANAPC10, ANAPC16, ANAPC4, ANGEL2, ANK3, ANKMY2, ANKRD13C, ANKRD17, ANKRD49, ANKZF1, ANLN, ANTKMT, ANXA1, ANXA11, ANXA2, ANXA3, ANXA4, ANXA5, ANXA6, AP1M1, AP1M2, AP2A2, AP2M1, AP3B2, APEH, APEX1, APLP2, APMAP, APOBEC3B, APOBEC3C, APOE, APOL2, APOO, APRT, AQR, ARF4, ARFGAP3, ARFGEF3, ARFRP1, ARGLU1, ARHGAP10, ARHGAP26, ARHGAP29, ARHGDIA, ARHGEF11, ARHGEF18, ARHGEF5, ARID1A, ARIH1, ARL2, ARL2BP, ARL4C, ARL6IP4, ARMC8, ARMCX3, ARRB2, ARSA, ARVCF, ASAH1, ASB6, ASDURF, ASF1A, ASH2L, ASL, ASMTL, ASNS, ASPM, ASRGL1, ASS1, ASZ1, ATAD1, ATE1, ATF2, ATF7, ATG4B, ATL3, ATM, ATP1A3, ATP1B1, ATP1B3, ATP2A1, ATP2B4, ATP5IF1, ATP5MG, ATP5MJ, ATP5MK, ATP5PB, ATP5PD, ATP5PO, ATP6AP1, ATP6V1B2, ATP6V1E1, ATP6V1H, ATPAF1, ATRIP, ATXN2L, AUP1, AURKB, B2M, B3GLCT, B4GALT1, BABAM2, BAG5, BAG6, BAIAP2, BAIAP2L1, BAK1, BASP1, BAX, BAZ1A, BCAM, BCAP29, BCAP31, BCAT1, BCAT2, BCCIP, BCL2L13, BCL7A, BCL7B, BDH1, BDH2, BECN1, BICD1, BICD2, BID, BIN1, BLVRA, BLVRB, BMI1, BMP2K, BNIP1, BOLA3, BORCS7, BPGM, BRAF, BRAT1, BRD2, BRD3, BRI3BP, BROX, BSDC1, BTF3, BUD31, BZW1, BZW2, C11orf98, C12orf57, C17orf75, C19orf25, C1QBP, C1orf174, C1orf50, C8orf33, CA2, CA8, CAB39, CACYBP, CADM1, CALB2, CALCOCO2, CALD1, CALU, CAMK1, CAMK2D, CAND1, CAP1, CAPG, CAPN1, CAPN15, CAPN5, CAPN7, CAPNS1, CAPS, CARMIL1, CARNMT1, CASP6, CASP8, CAST, CASTOR2, CAT, CAV1, CAV2, CAVIN2, CBFB, CBR4, CBX3, CBX4, CBX5, CBX8, CC2D1A, CC2D1B, CCDC124, CCDC134, CCDC51, CCDC8, CCDC88A, CCDC97, CCNA2, CCNB1, CCT2, CCT6B, CD320, CD46, CD55, CD59, CD63, CD81, CD9, CD99, CDC16, CDC20, CDC23, CDC25C, CDC26, CDC34, CDC50A, CDC73, CDCA3, CDCA5, CDCA7L, CDH1, CDK11B, CDK17, CDK6, CDK7, CDR2L, CDS2, CEBPZ, CELF1, CENPH, CENPM, CENPU, CENPV, CEP170, CEP43, CERT1, CETN2, CETN3, CFAP36, CFDP1, CGGBP1, CHAC2, CHCHD1, CHCHD2, CHCHD6, CHD3, CHD4, CHD7, CHGA, CHID1, CHLSN, CHMP1B, CHMP2B, CHMP3, CHMP4A, CHMP6, CHST14, CHTF18, CHTF8, CIAO3, CINP, CKB, CKMT1A, CLASP1, CLCC1, CLIC4, CLIP2, CLN5, CLPB, CLPTM1, CLPTM1L, CLYBL, CMBL, CMC1, CMPK1, CMTM7, CNBP, CNDP2, CNIH4, CNN2, CNN3, CNOT1, CNOT10, CNOT11, CNOT12, CNOT2, CNOT3, CNOT7, CNOT8, CNOT9, CNP, COA3, COA4, COA6, COG2, COG3, COIL, COL12A1, COL18A1, COL4A1, COL4A2, COMMD8, COMT, COPE, COPRS, COPS2, COPS3, COPS4, COPS5, COPS6, COPS7A, COQ6, COQ7, COQ8A, CORO1B, CORO1C, CORO2B, COX11, COX19, COX20, COX4I1, COX5B, COX6B1, COX6C, COX7A2, COX7A2L, CPE, CPEB4, CPLX2, CPNE2, CPNE3, CPOX, CPSF1, CPSF3, CPSF4, CPT1A, CPT2, CRAT, CRELD2, CRIP1, CRLF3, CRMP1, CROCC, CRYM, CSK, CSNK1D, CSRP1, CSRP2, CST3, CSTB, CT45A10, CTCF, CTHRC1, CTNNA1, CTNNAL1, CTNNB1, CTNNBL1, CTR9, CTSA, CTSB, CTSC, CTSD, CTSL, CTU1, CUEDC2, CUL3, CUL9, CUTA, CWC15, CXADR, CXXC1, CXorf38, CYB5A, CYC1, CYCS, CYGB, CYRIA, CYTH1, CYTH2, CYTH3, DAG1, DAGLB, DAP3, DARS2, DAXX, DBI, DBT, DCAF1, DCAKD, DCDC2, DCTN5, DCTN6, DCXR, DDA1, DDAH2, DDRGK1, DDT, DDX28, DDX39A, DDX39B, DDX5, DDX50, DDX6, DECR1, DECR2, DENND10, DENND5A, DERPC, DFFA, DGCR8, DGKE, DGKH, DHCR7, DHODH, DHRS7, DHTKD1, DHX15, DHX33, DHX35, DIAPH1, DIS3, DKK1, DLD, DLGAP5, DMAC2, DMAC2L, DMAP1, DNAAF5, DNAJA1, DNAJA2, DNAJB12, DNAJB6, DNAJC10, DNAJC11, DNAJC2, DNAJC3, DNAJC7, DNAJC9, DNASE2, DNM1, DNMT3A, DNPEP, DOCK1, DOCK4, DOCK9, DPCD, DPF2, DPP3, DPP7, DPY30, DPYD, DPYSL2, DPYSL3, DPYSL5, DRG2, DROSHA, DSG2, DSP, DST, DTWD2, DTYMK, DUS3L, DUSP11, DUSP3, EBAG9, EBF3, ECE1, ECH1, ECHS1, EDEM3, EED, EEF1A1, EEF1A2, EEF1AKMT4-ECE2, EEF1E1, EEF2, EEF2KMT, EEPD1, EFHD1, EGFR, EHD4, EHMT2, EIF2AK2, EIF2B5, EIF2D, EIF3B, EIF3D, EIF3E, EIF3F, EIF3I, EIF3M, EIF4A3, EIF4EBP1, EIF4G2, EIF4G3, ELAVL1, ELAVL2, ELAVL3, ELAVL4, ELF1, ELMO2, ELMOD2, ELOC, ELP6, EML2, ENAH, ENC1, ENDOD1, ENDOG, ENGASE, ENO2, ENO3, ENOPH1, ENOSF1, ENPP4, ENSA, ENY2, EPB41, EPB41L1, EPB41L3, EPCAM, EPHA2, EPHB2, EPHX1, EPN1, EPPK1, EPS8L2, ERAP1, ERAP2, ERBB2, ERGIC1, ERLIN2, ERO1A, ESD, ESF1, ESRP1, ESS2, ESYT1, ETFB, ETNK1, ETV6, EXD2, EZR, F11R, FAH, FAHD1, FAHD2A, FAM107B, FAM20B, FAM3C, FANCD2, FANCI, FAR1, FARS2, FASN, FASTKD1, FASTKD2, FASTKD4, FASTKD5, FAT2, FBH1, FBL, FBLIM1, FBXL6, FBXO21, FBXO3, FBXO4, FBXO7, FDFT1, FDPS, FDXR, FGD4, FHIT, FHL3, FIZ1, FKBP1A, FKBP5, FLII, FLNC, FLYWCH2, FMC1, FMNL2, FMNL3, FN3K, FN3KRP, FNTB, FOSL1, FOXP1, FOXRED1, FPGS, FRG1, FRMD4A, FSCN1, FSD1L, FSTL1, FTH1, FTSJ1, FUBP1, FUCA1, FUCA2, FUNDC2, FUS, FXN, FXR1, GABARAPL2, GABPB1, GADD45GIP1, GALM, GALNS, GALNT4, GALNT7, GANAB, GAPDH, GAPDHS, GARRE1, GATAD2A, GATAD2B, GBA1, GBE1, GBP1, GCDH, GCFC2, GCSH, GDA, GDAP1, GDAP1L1, GEMIN4, GEMIN6, GEMIN7, GET3, GFER, GGA1, GGA2, GGACT, GGCT, GGH, GGT1, GGT7, GHDC, GK, GLA, GLB1, GLE1, GLG1, GLIPR2, GLOD4, GLRX2, GLRX5, GLS, GLTP, GLUD1, GLUL, GLYR1, GNA12, GNAO1, GNAS, GNB1, GNE, GNL3, GNPDA1, GNS, GOLGA2, GOLGA4, GOLGB1, GOLM1, GON7, GOT2, GPAT3, GPC4, GPD2, GPHN, GPKOW, GPN1, GPRC5A, GPX1, GPX4, GRHPR, GRN, GSDMD, GSK3B, GSKIP, GSN, GSPT1, GSS, GSTK1, GSTM3, GSTO1, GSTP1, GSTZ1, GTF2B, GTPBP1, GTPBP10, GTPBP4, GTPBP6, GUK1, GULP1, GUSB, GYS1, H1-0, H1-5, H2AC4, H2AZ2, H3-3A, HACD2, HACL1, HACL2, HADH, HAGH, HAPLN3, HAUS2, HAUS3, HAUS7, HAUS8, HAVCR1, HCCS, HDAC1, HDAC2, HDGFL3, HDHD5, HEBP1, HEBP2, HECTD4, HERC2, HEXB, HEXIM1, HGD, HGS, HIBADH, HID1, HINT2, HKDC1, HLCS, HLTF, HM13, HMGA2, HMGB2, HMGCS1, HMGN1, HMGN3, HMGXB4, HNMT, HNRNPA3, HNRNPAB, HNRNPH2, HNRNPL, HNRNPLL, HOOK1, HOOK3, HPCAL1, HPF1, HPS3, HPS5, HSD17B10, HSD17B12, HSD17B4, HSDL1, HSDL2, HSP90AB1, HSPA12A, HSPA8, HSPB1, HSPB8, HSPH1, HTATIP2, HTATSF1, HUS1, HUWE1, IARS2, IBA57, IDH1, IDH2, IDH3A, IDH3B, IDH3G, IDI1, IFRD1, IFT122, IFT25, IGBP1, IGF2BP2, IGF2BP3, IGF2R, IGFBP3, IGHMBP2, IK, IKBIP, IKBKB, IKBKG, IL18, ILK, IMPA2, IMPDH2, INA, ING3, INO80, INPP5F, INPPL1, INTS4, INTS6, INTS7, IPO4, IPO8, IQGAP3, IRF2BPL, IRGQ, IRS2, ISCA2, ISG15, ISG20, ISOC1, ISYNA1, ITFG1, ITGA6, ITGAV, ITGB5, ITGB8, ITM2C, ITPR3, ITPRIP, IVD, JAG1, JMJD6, JPT1, JPT2, JUP, KANK2, KANSL1, KAT7, KAT8, KATNAL1, KATNB1, KCTD1, KCTD17, KDM1A, KGD4, KHDC4, KHDRBS1, KHDRBS3, KIAA0930, KIAA1217, KIF1C, KIF3A, KIF5C, KIFBP, KIRREL1, KLF16, KLHDC2, KLHL14, KNSTRN, KTN1, KYAT3, LACTB, LACTB2, LAD1, LAMA5, LAMB2, LAMP2, LARP4, LAS1L, LASP1, LCLAT1, LCMT1, LDHB, LDLR, LETM1, LGALS3, LGALS3BP, LIMA1, LIMD1, LIMD2, LIMS1, LIN28A, LIPA, LLGL2, LLPH, LMAN1, LMNA, LMNB2, LPCAT1, LPCAT3, LPP, LRBA, LRPAP1, LRPPRC, LRRC1, LRRC14, LRRC58, LRRC8C, LRRC8E, LRRN4, LRWD1, LSG1, LSM12, LSM14B, LSM6, LSM7, LSM8, LSR, LSS, LTA4H, LTN1, LUC7L, LUC7L2, LUC7L3, LYRM2, LYRM7, LZIC, LZTS1, MACO1, MAD2L2, MAFG, MAGEA3, MAGED2, MAGI3, MAGOHB, MAGT1, MAIP1, MAK16, MALT1, MAN1B1, MAN2A1, MAN2B1, MAP1A, MAP1B, MAP1LC3A, MAP1LC3B, MAP2K2, MAP2K7, MAP3K20, MAP3K3, MAP4, MAP4K4, MAP7, MAPK8IP3, MAPKAPK3, MAPRE2, MAPT, MARCKSL1, MARS2, MAT2A, MAU2, MAVS, MAX, MBOAT7, MCAT, MCCC1, MCCC2, MCEE, MCFD2, MCM2, MCM3, MCM4, MCM5, MCM6, MCRIP1, MCRIP2, MCU, MDC1, ME1, MEAF6, MEAK7, MED16, MED22, MED23, MED24, MED25, MED28, MEN1, MEST, METAP2, MFF, MFGE8, MGAT1, MGAT2, MGME1, MGMT, MGRN1, MGST1, MICAL2, MICALL1, MICU1, MICU2, MIEN1, MINDY3, MIS12, MISP, MKLN1, MLEC, MLF2, MLLT3, MMAB, MMS22L, MNAT1, MOB3A, MOCS3, MON2, MORC2, MORF4L1, MORF4L2, MOSPD2, MOV10, MPC1, MPC2, MPDU1, MPG, MPP2, MPST, MPZL1, MRE11, MRGBP, MRM3, MRPL1, MRPL10, MRPL18, MRPL19, MRPL23, MRPL24, MRPL27, MRPL3, MRPL32, MRPL33, MRPL37, MRPL39, MRPL4, MRPL40, MRPL42, MRPL43, MRPL44, MRPL45, MRPL47, MRPL48, MRPL50, MRPL52, MRPL54, MRPL58, MRPL9, MRPS11, MRPS14, MRPS15, MRPS17, MRPS18A, MRPS18B, MRPS2, MRPS22, MRPS23, MRPS25, MRPS26, MRPS27, MRPS28, MRPS30, MRPS33, MRPS34, MRPS35, MRPS6, MRPS7, MRPS9, MRRF, MRTO4, MSH2, MSH6, MSI1, MSN, MSRA, MT-ATP6, MT-CO2, MT-ND5, MTA3, MTCH1, MTCL3, MTDH, MTERF3, MTG2, MTHFD1L, MTHFS, MTIF2, MTIF3, MTMR1, MTMR12, MTMR3, MTMR6, MTOR, MTREX, MTX3, MVB12A, MVD, MVK, MYCBP, MYD88, MYEF2, MYH14, MYL6, MYO1B, MYO1C, MYO1D, MYO5A, MYO5B, MYO6, MYO9B, MYOF, NAA20, NAB2, NADK2, NAGA, NAP1L1, NAPB, NAT10, NAT9, NAV1, NAXD, NAXE, NBEAL1, NCAM1, NCAPG2, NCDN, NCKIPSD, NDC80, NDRG1, NDRG3, NDUFA10, NDUFA13, NDUFA2, NDUFA3, NDUFA6, NDUFA7, NDUFA8, NDUFAF1, NDUFAF2, NDUFAF6, NDUFB1, NDUFB11, NDUFB3, NDUFB5, NDUFB6, NDUFB7, NDUFC1, NDUFC2, NDUFS5, NDUFS6, NDUFS7, NDUFV3, NEBL, NECAP1, NECAP2, NECTIN2, NECTIN3, NEDD4, NEURL4, NF1, NFAT5, NFATC2IP, NFIB, NFKB1, NFKBIB, NFKBIE, NGDN, NGLY1, NHEJ1, NHERF1, NHERF2, NHLRC2, NHP2, NIBAN1, NIBAN2, NIPBL, NIPSNAP2, NISCH, NIT1, NMNAT1, NMT1, NMT2, NNMT, NOAZFP, NOC4L, NOCT, NOL4L, NOL9, NOS1AP, NOTCH2, NPC1, NPC2, NPLOC4, NR2C2AP, NR2F2, NRDC, NRF1, NRP1, NSA2, NSD2, NSD3, NSDHL, NSMCE3, NSUN4, NT5C3B, NT5DC1, NT5DC2, NT5E, NTAN1, NTPCR, NUB1, NUCB1, NUCB2, NUDC, NUDCD3, NUDT1, NUDT12, NUDT15, NUDT16, NUDT19, NUDT5, NUF2, NUP205, NUP50, NUP62, NUP93, NXT1, OAT, OCIAD2, OCLN, OCRL, OGDH, OGDHL, OGFOD2, OGFOD3, OGFR, OIP5, OPLAH, OPTN, ORC6, OSBPL10, OSBPL1A, OSBPL3, OSTM1, OTUB1, OTUB2, OTULIN, OVCA2, OXA1L, P4HA1, P4HA2, P4HB, PA2G4, PAAF1, PACS1, PACSIN3, PADI2, PAF1, PAIP1, PALLD, PAN2, PAPOLG, PARL, PARP10, PARP14, PARVA, PARVB, PAWR, PAX8, PAXBP1, PAXX, PBDC1, PBK, PBX1, PBXIP1, PC, PCBP3, PCBP4, PCDH1, PCK2, PCM1, PCSK1N, PCTP, PCYOX1, PCYOX1L, PDAP1, PDCD11, PDCD6IP, PDCL, PDE12, PDF, PDIA4, PDIA6, PDLIM1, PDLIM2, PDS5B, PDXDC1, PDXK, PEDS1, PEX3, PFKFB2, PFKFB3, PFKM, PFN2, PGK1, PGM3, PHC2, PHF5A, PHGDH, PHKA2, PHKG2, PHLDA2, PHLDB1, PHLDB2, PHPT1, PICK1, PIGO, PIH1D1, PIN4, PIP5K1C, PISD, PITRM1, PKM, PKMYT1, PKP2, PKP3, PLBD2, PLCG2, PLCXD3, PLD3, PLEC, PLEKHA2, PLEKHA6, PLEKHF2, PLEKHG3, PLGRKT, PLIN3, PLS1, PLS3, PLXNB2, PLXND1, PM20D2, PMM1, PMVK, PNKP, PNP, PNPO, PODXL, POFUT4, POGLUT1, POGLUT3, POLA2, POLB, POLE, POLE2, POLE4, POLR1D, POLR1G, POLR2A, POLR2B, POLR2G, POLR2K, POLR2L, POLR3F, POLRMT, PON2, PPA2, PPCS, PPFIA1, PPIA, PPIB, PPIC, PPID, PPIF, PPIL2, PPL, PPME1, PPP1R10, PPP1R13L, PPP1R3D, PPP1R8, PPP2CB, PPP2R2A, PPP2R5C, PPP2R5D, PPP3CB, PPP4R3A, PPT1, PPWD1, PRAF2, PRCP, PRDX2, PRDX3, PRDX4, PRDX5, PRDX6, PREB, PREP, PRKAA1, PRKAB1, PRKACA, PRKACB, PRKAG1, PRKAR1A, PRKAR2B, PRKCA, PRKCD, PRKDC, PRKRIP1, PRMT1, PRMT3, PRORP, PROSER2, PRPF18, PRPF38A, PRPF38B, PRPH, PRPS1, PRPS2, PRUNE1, PRXL2A, PSAP, PSAT1, PSMA3, PSMB8, PSME2, PSMF1, PTAR1, PTBP2, PTCD3, PTEN, PTGES2, PTGES3, PTGFRN, PTGR1, PTK7, PTP4A2, PTPN13, PTPRG, PTPRJ, PTPRK, PTPRN, PTS, PTTG1IP, PUDP, PUF60, PUM2, PUS10, PVR, PXDN, PXN, PYGL, PYGO2, PYROXD1, QDPR, QKI, QNG1, QSOX2, R3HDM1, RAB11FIP1, RAB13, RAB23, RAB2B, RAB31, RAB34, RAB3B, RAB3C, RAB3D, RAB6A, RABEP1, RABL3, RAC1, RAD1, RAD54L2, RAE1, RAI14, RALB, RAN, RANBP9, RANGRF, RAP1A, RAP1B, RAP2B, RASA1, RASA3, RASSF2, RAVER1, RB1, RBBP5, RBBP7, RBBP9, RBKS, RBM15, RBM19, RBM22, RBM27, RBM39, RBM4, RBM47, RBM4B, RBM5, RBM8A, RBMS2, RBMX2, RBPJ, RBX1, RCC2, RCN2, RCOR2, RCOR3, RDH14, RECQL, RELCH, RERE, RETSAT, REXO4, RFK, RFT1, RFTN1, RFX1, RGL2, RGS10, RGS19, RHEB, RHOB, RHOF, RHPN2, RIC8B, RIGI, RING1, RIOK1, RIOK3, RIOX2, RIPK1, RIPOR1, RLIG1, RMDN3, RNASEH1, RNASEH2B, RNASEH2C, RNASET2, RNF181, RNF187, RNF2, RNF214, RNH1, RNPEP, RNPS1, ROR1, RP2, RPAP3, RPF2, RPL10, RPL22, RPL22L1, RPL29, RPL36AL, RPL37, RPLP1, RPN2, RPS25, RPS27A, RPS29, RPS6KA3, RPTOR, RRAS2, RRBP1, RRM2B, RRP1, RSL1D1, RSPRY1, RSU1, RTKN, RTN1, RUFY3, RWDD1, RXRB, S100A10, S100A11, S100A13, S100A2, S100A6, SAAL1, SACK1D, SACK1H, SALL1, SAMHD1, SAP30, SAR1B, SARDH, SCAF11, SCAF4, SCAMP2, SCAMP3, SCAPER, SCEL, SCG2, SCG3, SCLY, SCO2, SCP2, SCRIB, SCRN2, SCRN3, SCYL1, SDAD1, SDC2, SDC4, SDCBP, SDF4, SDSL, SEC14L2, SEC16A, SELENOF, SELENOS, SEPTIN5, SEPTIN8, SERPINB1, SERPINB6, SERPINH1, SESTD1, SETD3, SETDB1, SF3A2, SF3B3, SFN, SFT2D2, SFXN1, SFXN2, SGPL1, SH3BP1, SH3BP4, SH3GL1, SH3GLB1, SHMT2, SHPK, SHPRH, SHQ1, SIPA1, SIPA1L1, SIPA1L2, SIRT1, SKA3, SKP2, SLC1A5, SLC20A2, SLC25A10, SLC25A11, SLC25A13, SLC25A19, SLC25A24, SLC25A3, SLC25A6, SLC26A2, SLC27A4, SLC2A1, SLC30A1, SLC34A2, SLC35B2, SLC35F2, SLC35F6, SLC36A1, SLC38A10, SLC39A14, SLC39A7, SLC39A8, SLC3A2, SLC44A2, SLC5A3, SLC5A6, SLC75A1, SLC7A6, SLCO4A1, SLIRP, SLPI, SLU7, SLX9, SMAD5, SMARCA4, SMARCA5, SMARCAD1, SMARCB1, SMARCC1, SMARCC2, SMARCD1, SMARCE1, SMC1A, SMC3, SMG7, SMG9, SMIM12, SMIM7, SMU1, SNAP23, SNAP25, SNAP29, SNAP91, SNCA, SNCG, SNIP1, SNTB1, SNU13, SNX15, SNX3, SNX8, SNX9, SOAT1, SOD1, SORBS3, SORD, SORT1, SOWAHC, SOX17, SP3, SPAG5, SPAG7, SPART, SPATS2, SPC24, SPINT1, SPINT2, SPON1, SPP1, SPR, SPRY4, SPRYD4, SPRYD7, SPTBN1, SPTLC1, SPTLC2, SRGAP2, SRM, SRP14, SRP9, SRPRA, SRRM1, SRSF10, SRSF5, SRSF7, SRXN1, SSB, SSBP1, SSH3, SSR4, SSRP1, STAG1, STAM, STAMBP, STAMBPL1, STAT1, STAU1, STBD1, STING1, STK10, STK24, STK26, STK38, STK39, STMN1, STMN3, STUB1, STX12, STX16, STX3, STX4, STX8, STXBP1, STXBP2, STXBP3, SUCLA2, SUGT1, SULT1C2, SUMF2, SUMO2, SUN2, SUPT16H, SUPT4H1, SUPT5H, SUPT6H, SURF1, SURF2, SV2C, SWAP70, SYAP1, SYF2, SYN1, SYN2, SYNE2, SYNGR2, SYNJ2, SYNJ2BP, SYNPO, SYPL1, SYT1, SZRD1, TACC3, TACSTD2, TAF10, TAF12, TAF6, TAGLN, TAGLN3, TANC2, TANGO6, TANK, TAPBP, TARBP2, TARDBP, TARS2, TASOR, TATDN3, TAX1BP3, TBC1D24, TBCA, TBCC, TBL2, TBPL1, TBPL2, TCEA1, TCERG1, TCP1, TEAD1, TELO2, TES, TESC, TEX10, TEX264, TEX30, TFAM, TFB2M, TFIP11, TFPI, TFPI2, TFRC, TGFB1I1, TGFB2, TGIF1, THADA, THEM6, THEMIS2, THOC3, THOC6, THYN1, TIGAR, TIMCC, TIMM29, TIMM44, TIMM8B, TIMMDC1, TIMP2, TIPRL, TJP2, TKFC, TKT, TLE3, TLK1, TM9SF2, TM9SF3, TMA7, TMEM109, TMEM11, TMEM115, TMEM120A, TMEM123, TMEM126A, TMEM179B, TMEM192, TMEM205, TMEM230, TMEM245, TMEM70, TMEM97, TMF1, TMOD3, TMPO, TMT1B, TMUB1, TMX1, TNFRSF10A, TNFRSF12A, TNKS, TNPO2, TNPO3, TNS3, TOMM40, TOMM5, TOMM70, TOP2A, TOP3A, TOR1A, TOR1AIP1, TOR1AIP2, TOR3A, TP53, TP53I3, TP53RK, TPBG, TPCN1, TPD52L1, TPI1, TPM1, TPM2, TPMT, TPP1, TPP2, TPPP3, TPRKB, TPT1, TPX2, TRAF2, TRAFD1, TRAPPC13, TRAPPC6A, TRIAP1, TRIM21, TRIM25, TRIM26, TRIM32, TRIM47, TRIM65, TRIOBP, TRIP10, TRIP11, TRIP13, TRIP4, TRIP6, TRMT10C, TRMT2A, TRMT61B, TRNT1, TRPS1, TRPT1, TRUB1, TSEN54, TSLIG1, TSLIG3B, TSLIG3C, TSPAN14, TSPO, TSPYL1, TSR3, TSSC4, TST, TSTD1, TTC13, TTC28, TTC39B, TTC39C, TTI2, TTLL12, TTPAL, TUBB, TUBB2A, TUBB2B, TUBB3, TUBGCP5, TUFT1, TUT7, TWF2, TXN, TXN2, TXNDC17, TXNDC5, TYW3, U2AF2, UACA, UAP1L1, UBA1, UBA5, UBA6, UBAC2, UBALD1, UBASH3B, UBE2B, UBE2C, UBE2H, UBE2K, UBE2N, UBE2T, UBE3A, UBE4B, UBL4A, UBL7, UBQLN2, UBQLN4, UCHL1, UCHL5, UCK1, UCP1, UFL1, UIMC1, UNC119, UNC13B, UPF1, UQCC3, UQCC6, UQCRC1, UQCRC2, UQCRFS1, UQCRH, UQCRQ, URB1, URGCP, UROS, USE1, USF1, USP15, USP36, USP4, USP47, UTP14A, VAC14, VAMP2, VAMP4, VAMP8, VANGL1, VARS2, VASP, VAT1L, VAV2, VCL, VCP, VDAC3, VEZF1, VEZT, VGF, VIM, VPS11, VPS16, VPS35L, VPS37A, VPS37B, VPS8, VRK2, VTI1B, VWA8, WARS2, WASHC2A, WASHC3, WDFY3, WDHD1, WDR18, WDR37, WDR44, WDR45B, WDR48, WDR5, WDR55, WDR70, WDR75, WDR77, WDR82, WDR89, WFS1, WNT5A, WRAP53, WRNIP1, WWC2, WWP2, XIAP, XPNPEP1, XPNPEP3, XPOT, XRCC1, XRCC4, XRCC5, XRCC6, XXYLT1, YAP1, YARS1, YBX3, YES1, YIF1B, YIPF4, YIPF5, YTHDC1, YTHDF2, YWHAG, YWHAH, ZBTB10, ZC3H18, ZC3H7B, ZC3HAV1, ZCCHC3, ZEB1, ZEB2, ZER1, ZFAND1, ZFAND5, ZFP36L2, ZFYVE19, ZFYVE21, ZMAT2, ZMIZ1, ZMYM1, ZMYM3, ZMYM4, ZMYND8, ZNF185, ZNF217, ZNF346, ZNF638, ZNHIT2, ZWINT, ZYX
